Paper: PMC13754985
Gene lists read by software from the paper's tables and supplementary files (Rummagene). Names were converted to human gene symbols, whatever the organism studied; row order is not kept.

Column: 10238_2026_2242_MOESM1_ESM.docx-2-gene
Genes (28): IDH1, SETBP1, TP53, STAG2, DNMT3A, JAK2, U2AF1, BCORL1, BCOR, EZH2, WT1, CBL, CEBPA, RUNX1, PTPN11, TET2, CSF3R, KRAS, SMC1A, NRAS, KMT2A, ASXL1, SRSF2, SMC3, ZRSR2, IDH2, FLT3, SF3B1
